Gene lists read by software from the paper's tables and supplementary files (Rummagene). Names were converted to human gene symbols, whatever the organism studied; row order is not kept.

Genes (5): SF3B6, SF3B1, SNRNP200, SF3A1, PPIH
Column: 44318_2024_52_MOESM1_ESM.pdf-1-PRP8

Genes (25): SNRPB2, PHF5A, SF3A2, SMNDC1, U2AF2, SF3B5, U2AF1, SF3B4, DHX15, SNRPD2, PUF60, SNRNP200, SF3B6, SF3A1, SF3B1, DDX42, SNRPA, SF3B2, SNRNP70, SF3A3, SNRPD3, SNRPE, SNRPA1, SNRPD1, SF3B3
Column: 44318_2024_52_MOESM1_ESM.pdf-2-Unnamed_0

Genes (31): SNRPA1, SF3B4, DHX15, SNRPD3, SMNDC1, SNRNP70, SF3B1, U2AF2, SF3A2, SF3A1, SNRPF, PHF5A, SNRPB2, SNRPG, SNRPE, SF3B6, SF3A3, PUF60, U2AF1, SNRPD1, SF3B5, DDX42, PRPF8, SNRPD2, SNRNP200, EFTUD2, SF3B2, SNRPC, SF3B3, SNRPB, SNRPA
Column: 44318_2024_52_MOESM1_ESM.pdf-2-Unnamed_2

Genes (23): LSM5, PQBP1, UBL5, NCBP2, HNRNPA3, LSM3, PRPF3, NCBP1, LSM8, PRPF31, SRSF3, PRPF38A, LSM4, LSM7, HNRNPA1, SRSF1, SRSF2, MFAP1, LSM2, WBP4, SRSF7, LSM6, SNRNP40
Column: 44318_2024_52_MOESM1_ESM.pdf-3-Name

Genes (35): LSM5, SMU1, SRSF2, LSM6, WBP4, SNRNP40, UBL5, MFAP1, USP39, LSM7, SART1, HNRNPA2B1, ZMAT2, PRPF4, PRPF31, SRSF1, PRPF3, NCBP1, SNU13, NCBP2, WBP11, SRSF7, PPIH, IK, LSM3, LSM8, PRPF38A, HNRNPA1, PRPF6, LSM2, SRSF3, LSM4, HNRNPA3, TXNL4A, PQBP1
Column: 44318_2024_52_MOESM1_ESM.pdf-3-Gene_name

Genes (14): BUD31, FUS, AQR, BCAS2, CCDC12, PRPF19, PLRG1, SYF2, ISY1, BUB3, CDC5L, CTNNBL1, ERH, XAB2
Column: 44318_2024_52_MOESM1_ESM.pdf-4-Name

Genes (22): BCAS2, TRIR, CTNNBL1, PRPF38B, TCERG1, BUD31, SRRT, PPWD1, RBM39, CDC5L, AQR, CCAR1, SNRPN, CCDC12, SNW1, ERH, SYF2, BUB3, PRPF19, PLRG1, XAB2, FUS
Column: 44318_2024_52_MOESM1_ESM.pdf-4-Gene_name

Genes (120): SAP18, BUD13, RBM39, YJU2, CCAR1, PPIG, DDX3X, PUF60, SRSF5, RBM22, RBM5, DDX5, DHX16, CWC22, PPP1R3A, DDX42, PPP1CA, DDX46, SNRPD1, SRSF4, SF3B4, LSM6, SF3A2, SYF2, BUB3, NCBP1, MFAP1, ISY1, EEF1A1, SRSF7, TRIR, MSI2, SNRPA, PPIL4, NCBP2, DHX8, ITGAM, CWC15, CDC40, U2AF1, PPIL1, SF3B1, CHERP, NUDT21, SMNDC1, SNRPD2, NOSIP, PPIE, ENY2, SF3B6, SRSF6, PQBP1, SF3B2, RSRC1, DDX17, SNIP1, LUC7L, LSM5, NSRP1, UBL5, TOE1, BCAS2, KIN, PNISR, PRPF31, PPIH, LSM8, PPWD1, PRCC, RBMX, PCBP1, ZMAT2, SRSF3, CRIPT, LSM7, WDR70, PRPF19, SF3B3, SRSF9, PHF5A, PRPF3, SMU1, BUD31, PPIL2, U2AF2, SRRM2, RNPS1, WBP11, RSRC2, FRG1, DDX41, RBM17, SRRT, PLRG1, WBP4, CWC27, ERH, DHX15, GPKOW, U2SURP, SRSF1, LSM2, LSM4, SUGP1, DHX38, SF3A3, SF3A1, CDC5L, DDX23, AQR, SRSF2, CWC25, SLU7, SNRPD3, SNW1, SF3B5, XAB2, RBM10, FUS, RBM25
Column: 44318_2024_52_MOESM2_ESM.xlsx-Dataset_EV1-Unnamed_1; 44318_2024_52_MOESM2_ESM.xlsx-Dataset_EV1-Unnamed_3

Paper: PMC10943123
